Paper: PMC9970004
Gene lists read by software from the paper's tables and supplementary files (Rummagene). Names were converted to human gene symbols, whatever the organism studied; row order is not kept.

Column: iovs-64-2-22.nxml--Middle
Caption: adults with KTCN and controls, together with the direction of change is presented in **Table 3**  Identified Proteins Classified as the Discriminative for Adults With KTCN Using Chemometric Algorithms↓IQCF2WNK4CLUCHERPRMI1ABCA13ANKRD36CRecognition capability (%)95.891.7
Genes (6): CSDE1, HEATR4, SDHA, SELENOO, TCF20, TTBK1

Column: iovs-64-2-22.nxml--Unnamed_5
Genes (6): F5, IL1RAP, PTPRU, SCN5A, TBC1D4, TKT

Column: iovs-64-2-22.nxml--Unnamed_6
Genes (7): ABCA13, ANKRD36C, CHERP, CLU, IQCF2, RMI1, WNK4

Column: iovs-64-2-22.nxml--Unnamed_3
Genes (6): ABCA13, ADAMTS4, HSPB1, KRT3, MUSK, ZBTB4

Column: iovs-64-2-22.nxml--Unnamed_4
Genes (14): ABCA13, ADAM17, ADAMTS4, AXIN2, BMP10, DRC7, KRT12, KRT26, MMP20, PGR, RMI1, VCAM1, VIM, ZBTB16
